Gene lists read by software from the paper's tables and supplementary files (Rummagene). Names were converted to human gene symbols, whatever the organism studied; row order is not kept.

Genes (250): CDCA3, DHX29, NEIL3, MSH2, SFPQ, PPIF, CKAP2, RMI1, TMEM106C, RNF126, PANK2, BUB1B, DHX16, HIRIP3, E2F1, HMGB2, KIF11, HSPA8, HMGB3, UBE2C, STIL, SLBP, IFT25, BARD1, CDC6, CASP8AP2, KIF20B, CENPF, SIVA1, GPD2, MAPK13, C1orf174, RPA2, PLK1, SRP72, GPR107, QSER1, ARHGDIB, YES1, FAM216A, CDC7, TROAP, CDK2, PNN, PCLAF, MAD2L1, PBK, AGFG1, AURKA, KIF14, OXSR1, KIF1A, RANGAP1, RFC4, CCNA2, ARL6IP1, TPX2, SRP19, BUB1, FANCI, ASF1B, CENPE, U2SURP, RBBP8, PKMYT1, GMNN, PTTG1, HJURP, ATAD2, ECT2, PPP2CA, HAT1, RPRD2, KNTC1, VANGL1, USP1, CCND3, RER1, TUBB4B, GABPB2, C1GALT1, MYCBP, BRCA1, BLM, SYNCRIP, APEX2, DLGAP5, SKA1, JPT1, GRPEL1, TOP2A, OPCML, EXO1, DHX57, PLCXD1, DKC1, RUSC1, DCPH1, NEK2, BIRC5, PSMD11, NASP, KIF23, LMNB1, MTCH1, STOML1, CEP76, TSN, MAPK1, HERC4, MKI67, FEN1, NOP16, KPNA2, WWTR1, AGO2, PSRC1, SMC4, PTP4A2, KIFC1, CSK, RNF138, CKS2, SETD3, RCAN1, GLI2, EZH2, CENPI, DCK, DUSP6, CBX3, KIF2C, TUBA4A, NUP43, HMMR, MCM4, CHAF1B, TSPYL4, PIMREG, CDKN3, NRDC, RAD51C, POLE, CENPU, SAR1B, DTL, MELK, LSM5, IVNS1ABP, CCT4, KHDRBS1, KIF5B, ORC6, NUP98, HSPA4, AURKB, ERCC6L, EIF2S1, GINS3, CSTF2T, BORA, PCNA, CDCA8, BPNT2, SMTN, WDR77, SEC23B, CCNB2, DYNLL1, UMPS, GINS2, RFC2, CASP3, SNRPA, TOPBP1, RSRC2, SH3GLB1, NUP50, EED, RRM2, CEP55, CASP2, HELLS, TAF9, DHFR, CENPA, DSCC1, ARGLU1, ADAMTS1, MBD4, TRAIP, BTBD3, CKAP5, HNRNPD, SHCBP1, CACNA2D3, PPP1R12A, ARHGAP19, ORC1, MIS18BP1, GTSE1, FN3KRP, UBR7, DTYMK, NCAPG2, FANCA, CDC27, CCNF, HILPDA, ABHD5, PPP1R2, PRC1, POLD3, SENP5, SPDL1, FZR1, PLEKHA2, GSPT1, RAN, DONSON, PPP2R2A, ENOSF1, RRM1, MCM6, TTK, ANP32E, RFC3, CKS1B, MIS12, FUBP1, CDC25C, RBM8A, H2AX, BBS7, NCAPH, PRIM2, NUSAP1, PRR11, TUBD1, SPAG5, SEPHS1, STAM, CENPQ, TIMP1, WAPL, CDC25A, ICMT, FANCG, CDKN2C, YWHAH
Column: 1471-2164-10-137-S1.xls-Gene_list_for_CCS-GENE_SYMBOL
Caption: cycle phase distribution, a series of CCSs were created as described in Methods (Fig. **1**)  Additional file 1The gene list for cell cycle signatures. The CCS genes and assigned CCS subset IDs are listed  Click here for file

Paper: PMC2676301
